Source: Rummagene, which extracts columns of genes from supplementary tables. Genes are given as human symbols even where the study used another organism, and not in the table's order.

Genes (10): CD163 CD19 CD4 CD68 CD8A HAVCR2 LAG3 SOX10 TNFRSF18 TNFRSF4
Column: DataSheet1.pdf-0-Target

Paper: PMC12876231
